Paper: PMC7820527 (part 1 of 2)
Source: Rummagene, which extracts columns of genes from supplementary tables. Genes are given as human symbols even where the study used another organism, and not in the table's order.

Column: 12915_2020_947_MOESM5_ESM.xlsx-DC_cluster_19-genes
Caption: clusters (24, 19, 26) were also analyzed by differential gene expression analysis (Additional file **5**)  additional file 5. Differentially expressed genes within dendritic cell clusters only
Genes (111): VIM, CREG1, GLIPR2, ANXA2, S100A4, SYNE4, S100A5, CASP4, PAK1, TKT, SAT1, BLVRB, CD14, SAMD9L, DPP4, FABP3, CSF1R, CD68, PLEKHO1, ACTG1, PKM, MEF2C, S100P, LDHA, FCER1G, FGR, HACD4, FABP5, CASP1, SRGN, CFP, ITGAX, NRN1, CKB, DOK2, CORO1B, AIM2, HMOX1, PLBD1, YEATS4, ASGR2, RGS10, S100A6, TIMP1, SLAMF9, FCER1A, IFI27, HK3, CD74, DHRS3, CTSZ, IGSF6, RNASE4, CST3, SPI1, FLNA, PRNP, ASCL4, MNDA, UBE2E3, ANXA1, FGGY, SLC26A3, HSPB1, ABCA6, LCP2, IFI30, EGLN3, TSPO, DDIT4, KLF4, C4BPA, RARG, TCF7L2, CAPN2, TMEM106A, HLA-DMA, REXO2, CEBPB, IL13RA1, ALDH2, ANXA5, TFEB, GIMAP7, NFAM1, ID3, MS4A7, NMI, NCF2, SERPINB1, TCN2, JUNB, LY86, LYZ, MYCBP2, KCNE3, S100A10, MYADM, LPAR6, GLUL, S100A11, FCGRT, HNMT, HIF1A, MSN, CX3CR1, LGALS3, MECR, EMP3, RNASE6, FGL2

Column: 12915_2020_947_MOESM5_ESM.xlsx-DC_cluster_24-genes
Caption: clusters (24, 19, 26) were also analyzed by differential gene expression analysis (Additional file **5**)  additional file 5. Differentially expressed genes within dendritic cell clusters only
Genes (123): TCTN2, BTLA, HCK, SRGN, COPRS, PAK1, DNASE1L3, ID2, SLC26A3, DCTPP1, DUSP1, OSCAR, TBXAS1, RAB38, CA12, PCMT1, RGS1, PABPC1, MYOF, PDF, SORBS3, CST3, FBL, TBC1D9, LY6E, HLA-DQB1, CPNE3, PSMB8, PPM1M, LGMN, CFP, CSRP1, MPST, CPVL, RHOB, FGD2, LRRK2, PSTPIP1, NAAA, CRHBP, ZNF664, SNX3, FAM135A, CD74, PPA1, PLPP1, SLAMF8, ARHGEF9, PYGL, SLC46A3, BCL2A1, S100A10, RUBCNL, AIG1, LASP1, RNASE4, LPAR6, PTGER4, SMAGP, CD8A, CLIC2, VAC14, PLEKHO2, PLEK, CADM1, MGMT, PKIB, NEXN, RGS10, SPI1, ITGA4, CLEC9A, FOS, TSTD1, TMEM145, LIMCH1, PTPRC, RNASE6, TAP1, TUBA1A, VIPR1, QPCT, OPTN, CST7, HLA-DMA, MT3, TXN, FLT3, TMEM50B, HLA-DOA, NEURL1, RNPEP, WDFY4, CKB, PPT1, CLNK, NFAM1, RGS2, PIK3CB, APRT, TRIO, GNL1, BATF3, GPIHBP1, SGK1, IRF8, LDHB, WDR41, FGL2, RAB7B, SNX22, SPP1, ATP6V0A2, GCSH, ZNF385A, CD40, S100A11, GADD45A, IL21R, NDUFB4, CSTA, GM2A, SUSD3

Column: 12915_2020_947_MOESM5_ESM.xlsx-DC_cluster_26-genes
Caption: clusters (24, 19, 26) were also analyzed by differential gene expression analysis (Additional file **5**)  additional file 5. Differentially expressed genes within dendritic cell clusters only
Genes (386): USO1, SRPRA, DOCK8, SURF4, VLDLR, SELENOS, CD2AP, DHCR7, H2AJ, ADGRG5, SPCS3, TMCO1, RABL6, SLA2, H2AZ1, TMED2, MANF, SLC4A7, GBGT1, CXCR3, SRM, PRELID1, TRAM1, FCER1G, IL7R, GNG2, RHEB, MICAL1, RAC2, MS4A1, MAP4K1, PPP2R3C, PACSIN1, CYBC1, UGCG, NHP2, SOD1, ZNF789, EEF1B2, SDF4, LGALS3BP, LMAN1, FAM107B, MRPL36, MTF2, SRP19, NEDD1, MGAT1, ZDHHC24, TMED5, VPS37B, TCF4, URI1, MCFD2, MCOLN2, SEPTIN11, MAD1L1, TBC1D1, GOLIM4, RRBP1, UVRAG, TMEM60, GSTA4, HDAC2, HEBP2, DNAJB9, CCDC12, RNF10, PRPSAP2, RNF213, SLC2A8, TMEM165, GRID2IP, USP24, DNAJC3, GPLD1, ARSB, CXCR4, HM13, CYB5A, IRAG2, ACTN4, ITCH, UBE2S, STX7, DENND10, RNF149, EDEM2, CILP, DGKZ, ALOX5AP, ARRDC5, LSM4, MPEG1, CYB561A3, DMXL2, SPPL2A, SMARCAL1, RHOH, PPP1R14A, RASGRP2, FAF1, RWDD4, SYNGR1, UTP18, LAMP3, EID1, CDCA4, INTS12, AFF3, NPC2, SELENOW, HMGB1, IGFLR1, APBB1IP, CYSTM1, CCDC50, HSP90B1, CYFIP2, CLK2, AGA, RPN2, EIF4E1B, TNFSF13, RAB2B, SSR3, CD53, MFAP2, SDF2, SEC61B, DPP9, GTF3A, NUCB2, PTBP3, TLR7, INPP4A, STX8, RPS27L, FBXW2, RNF13, GPR183, KAT14, HDIP1, PADI2, COPZ1, TPP1, MRPL34, ECHS1, FCMR, PTPRCAP, SLC38A9, LBH, TTYH1, MT-ND3, SEC61G, C1QTNF1, ADA2, YWHAQ, ATP13A2, SAP30BP, MITD1, FAM117A, LSS, DIPK2A, TCHP, TOMM7, PTPN1, DNASE2, AQP3, CYB5R4, CARHSP1, SNRPN, ADORA2B, DYNLRB2, PACC1, CAT, MPPE1, BTG1, L3MBTL3, GINM1, NUDT3, XBP1, SETX, CERS6, PPA2, IGSF8, B3GNT2, TIGIT, JAML, CERS5, FLII, ST6GALNAC4, IRF8, STK17A, UBXN4, IFNAR1, YIPF1, ABRAXAS1, CRELD2, CD69, SIRT7, STAMBPL1, MED13L, MESD, TFPT, PROCR, CTSA, GTF2F1, GOT1, PAXX, HS3ST1, BICDL2, PLBD2, MILR1, RAB24, PDCD4, SLC25A4, SYVN1, SLC1A5, SDF2L1, SEC61A1, LYST, CASP7, BEX3, VDAC3, TPR, TP53I13, FAIM, PRXL2A, CNPY3, WWP1, LAT, ADD1, CD3G, COPB1, TOB1, SPCS2, AMPD3, LAMP1, LMAN2, TMED9, EMC10, TUBA4A, ST3GAL4, ARL1, TM9SF2, DUSP5, FCRLA, ARL5A, ASB8, STMN1, SH3KBP1, PLIN3, CIRBP, SELL, ORMDL2, MTMR14, TTF1, ZNF644, BLNK, CUTA, CALY, SORL1, CTSS, CD44, RECQL5, TSC22D1, SEC31A, SNRPB2, UPF3B, CXXC5, EBAG9, GLTP, PARP1, IRF7, LGALS1, ERLEC1, FYB1, SNX30, AP3S1, SRP14, BCL11A, AOAH, SUMO1, S1PR4, EPCAM, PRRC2C, CCS, HSP90AA1, TMEM41B, CPPED1, APOBEC3H, HHEX, ACP5, BRK1, CLEC2B, ADAM17, SNX9, HCST, TPST2, RABAC1, SLC44A2, KCTD10, PGAM5, CTSB, ATG12, CMTM3, CYBB, EMD, JCHAIN, GLG1, UCP3, SEMA4D, C1QBP, SMIM26, MTIF3, YPEL3, ATP1B1, GET4, CACYBP, TTC14, SEC11C, ZFYVE16, FAM177A1, CHRNB1, ITGAE, ME3, RASL11B, PRDX2, RGS18, UBC, RPAIN, CYB5R1, GAPT, NPHP4, FKBP2, NCSTN, IRF2BP2, DKC1, RNF5, CBX5, NIBAN3, CD164, ITM2C, PDIA6, CSGALNACT2, DECR1, CHID1, FAM133B, HIGD1A, CLPTM1, JARID2, NIPA2, NCF1, POC1A, BET1, SULF2, MCM7, CRBN, CLEC12A, SMIM5, CHMP6, POLD1, IL10RB, ARMCX3, FAM81B, STT3A, POLB, RNASEH2B, EMC9, IMPA1, SRPRB, ALG5, AKAP9, ATP6V0A1, SH3BP5, SSR1, LEPROTL1, MOCS2, GRN, SEC11A, TEX30, SDHB, CTSC, NEU1, OSTC

Column: 12915_2020_947_MOESM3_ESM.xlsx-Monocyte_DC_Cluster_11-genes
Caption: suggested two distinct subpopulations (Fig. 2c). Supported by differential gene expression analysis (Additional file **3**)  Additional file 3. Differentially expressed genes for monocyte and dendritic cell clusters
Genes (76): SULT1C4, LDHB, MNDA, S100A10, CCR2, HEBP1, TNFSF13, TTYH3, RNASE4, C5AR1, ARL5A, S100A3, HNMT, S100A6, BLVRB, THBS1, LYPLA1, FGL2, TREM1, CMBL, TMEM205, APLP2, S100A5, CD36, AHNAK, RNASE6, S100A11, ALDH3A1, NFE2, DPYD, LAMP1, PLBD1, GLUL, NAPSA, GSN, CD14, PLD3, HACD4, TSPO, GBP1, IFI27, GIMAP7, CREG1, ME1, MMP9, SERPINB10, MECR, SLPI, TIMP2, S100P, ALDH1L1, LYZ, S100A12, SPX, CXCL14, CYBB, S100A4, LGALS3, CTSZ, S100A8, CD163, ALDH2, VCAN, VIM, TMEM150B, MGST1, PSAP, EMP1, CLEC5A, LGMN, ALDH1A1, SMS, HK3, GM2A, QPCT, TSPAN4

Column: 12915_2020_947_MOESM3_ESM.xlsx-Monocyte_DC_Cluster_12-genes
Genes (72): MPEG1, CYBB, S100A4, SERPINB10, KCNE3, CASP4, GBP1, S100A6, DPYD, S100A12, CTSB, PLD3, SLPI, S100A5, GNS, S100A10, RAMP1, RGS10, C4BPA, LRP1, CSF1R, TSPO, LDHB, ARL5A, MECR, FGL2, ALDH1A1, VIM, PSAP, SMS, TIMP1, TIMP2, IFI27, DOK2, AHNAK, LYZ, SPX, LGMN, ABCA6, S100P, HNMT, TTYH3, N4BP2L1, VCAN, REXO2, CTSZ, S100A11, CMBL, SULT1C4, ALDH2, CD163, LAMP1, PRNP, PLBD1, RNASE4, CD68, MNDA, THBS1, RNASE6, LGALS3, MAFB, TREM1, TBXAS1, CREG1, GIMAP7, EMP1, TSPAN4, MMP9, GM2A, GLUL, HACD4, APLP2

Column: 12915_2020_947_MOESM3_ESM.xlsx-Monocyte_DC_Cluster_18-genes
Genes (160): IL18, NHERF1, TKT, SULT1C4, NAPSA, NFAM1, PGAM1, HSPB1, SUSD3, TSPO, CD14, CDK2AP2, VSIR, HIF1A, QPCT, ALDH2, C5AR1, ACTN1, ALOX5AP, VIM, RAB5IF, GYG1, NCF4, RNF149, LDHA, RABAC1, MAPK13, NUDT4, CD300LB, GPSM3, CAMKK2, GTF2A2, SNX10, AGPAT2, NPL, CERS4, AMDHD2, CTSZ, IVNS1ABP, PRDX5, TNFRSF1A, IGSF6, RHBDD2, ALDOA, CASP4, SIRPB2, PSTPIP1, PRELID1, CD63, MNDA, RAB24, FTL, CD44, EMP3, SYNE4, CARHSP1, TNFSF10, PPT1, RTN4, MOSPD3, MECR, RNF166, PNPLA2, LGALS3, GLUL, BSG, SLC25A5, GIMAP7, DRAXIN, XG, CD47, HEXB, IRF2, CTSS, DUSP1, S100A8, GLIPR1, ARG2, C4BPA, CARD19, LST1, GLIPR2, FGL2, NFE2, SLPI, THBS1, GAPDH, S100A12, PGD, TMEM150B, EHD1, SMS, IFIT2, SOD2, PSAP, RNASE4, CLEC4E, SAMSN1, RGS2, S100A4, S100A5, VCAN, SELL, ANXA1, VNN2, CSF3R, SRGN, SERPINB10, BLVRB, MSN, ALDH1L1, ICAM3, LYPLA1, BTG1, ALDH3A1, CDA, CPNE3, BNIP3L, XBP1, PGK1, PLP2, ITM2B, VMP1, ANXA7, CEBPB, PKM, CREG1, PADI4, HMGB2, LYZ, LAMP1, YPEL5, TAGLN2, ARRB2, GSN, MMP9, TUT7, SELP, PGLS, CAPG, ADIPOR1, TMEM70, TALDO1, DPYD, ATP1B3, CALCOCO2, PLD3, ITGAM, EIF4A1, MGST1, GM2A, SLC11A1, S100A6, HK3, TREM1, GALK1, S100P, PLBD1, LTB4R, RNASE6

Column: 12915_2020_947_MOESM3_ESM.xlsx-Monocyte_DC_Cluster_19-genes
Genes (49): YEATS4, S100A6, NCALD, CFP, PEA15, SLAMF9, ANXA3, MEF2C, S100A10, LGALS1, MT3, TSTD1, CX3CR1, SLC26A3, LPAR6, FABP3, S100A11, CST3, CKB, TM6SF1, HLA-DOA, CCDC88A, PECAM1, RAB38, DAPK1, RPSA, GPIHBP1, TIMP1, ASGR2, CD74, FCER1A, EGLN3, IFI30, S100A5, BTBD1, S100A4, ID3, PID1, PKIB, HLA-DMA, FCGRT, MYCBP2, TCN2, RGS10, DPP4, CLIC2, ABCA6, FGGY, TSPAN13

Column: 12915_2020_947_MOESM3_ESM.xlsx-Monocyte_DC_Cluster_24-genes
Genes (132): NEURL1, MGMT, NAAA, CRLF1, LPAR6, GCSH, CD2, LY6E, VPS26B, PDF, TBC1D9, CLIC2, RAB38, RGS10, SORBS3, SMAGP, ZNF385A, DPP4, SPP1, SLAMF7, RAB7B, NISCH, IRF8, PECAM1, FOS, TLR10, BTLA, RPS27A, VAC14, TSPAN2, SLC46A3, DCTPP1, SLC39A10, NAV1, CST7, FMNL2, TCTN2, CSRP1, BATF3, PPA1, RPL14, HLA-DQB1, GPIHBP1, TMEM230, ST3GAL2, DNASE1L3, COPRS, WDFY4, CADM1, HLA-DOA, BCL2A1, DHCR24, NEXN, VIPR1, GRHPR, SERPINB9, CSTA, PABPC1, NDUFB4, SLAMF8, TUBA1A, CFP, ANXA3, PTGER4, FLT3, PTPRCAP, MPEG1, PPM1M, FCHSD2, PPM1J, SPCS1, RUBCNL, RGS1, SH3BP1, ZNF664, CLNK, SMCO4, AIF1, C1QBP, FBL, TXN, CCND1, S100A10, CD8A, PAK1, MYOF, S100A11, NICOL1, ARHGEF9, RNPEP, RPS8, PID1, GSTM3, CD74, GNL1, SRP14, LIMCH1, TSTD1, CA12, PKIB, PVRIG, SNX22, CKB, ID3, SPINT2, SLC26A3, CRHBP, FAM135A, NPM3, ATP6V0A2, CLEC9A, FGD2, AIG1, PLPP1, RPL35, CPNE3, CPVL, ID2, CST3, HLA-DMA, RAB30, MT3, PIK3CB, LRRK2, RPS18, RHOC, TRIO, PLAAT3, IL21R, SGK1, TMEM145, HSP90AB1

Column: 12915_2020_947_MOESM3_ESM.xlsx-Monocyte_DC_Cluster_26-genes
Genes (389): RPAIN, TOB1, RECQL5, ARMCX3, C1QBP, IRF7, PGAM5, RAB2B, LBH, HSP90AA1, SDHB, PECAM1, TOMM7, KCTD10, SDF2L1, INTS12, PRELID1, EPCAM, C1QTNF1, NEURL1, ITGAE, FAM81B, GNG2, GTF2I, ITCH, GLTP, ST3GAL4, RPN2, STX7, CILP, PTPRCAP, ACAT1, GBGT1, SEC61G, RGS18, MRPS24, CD2AP, DUSP5, COPZ1, PDIA6, DZIP3, CD164, CHRNB1, PRDX2, DECR1, SRPRB, RNF5, CYB561A3, SELENOW, EMD, NEDD1, CERS5, RCL1, TMEM60, CTSS, PTBP3, MRPS11, TEX30, FAM133B, MFAP2, SETX, FAF1, CCDC50, SLC46A3, POLD1, NIBAN3, SEC31A, LAMP3, GLG1, SLC44A2, ZMYND11, CERS6, LSM4, CRELD2, NUDT22, TBC1D1, GLB1, HHEX, STOML2, CTSC, STAMBPL1, TMCO1, SEC11A, STK17A, SEPTIN11, RPS21, PLD4, TRAM1, MTF2, B3GNT2, MORF4L2, SRPRA, PRRC2C, SULF2, NUDT3, VLDLR, DHCR7, NGLY1, DNASE2, TCF4, TSC22D1, LYST, URI1, NEU1, MPPE1, WWP1, CNPY3, ZNF644, TIGIT, JAML, FAM107B, DHCR24, SEC11C, UCP3, DOCK8, BEX3, DKC1, MILR1, TMED2, SUMO1, NPDC1, ADGRG5, CUTA, SMCO4, CYB5R1, CHMP6, PBRM1, FYB1, PRKACB, DYNLRB2, EMC9, NUCB2, CYCS, IRF8, UNC93B1, GOT1, BICDL2, HS3ST1, UTP18, LGALS1, GOLIM4, EMC10, SNX9, IL10RB, FLT3, RHEB, SLC25A4, RPS27, CALY, MED13L, TTF1, CPPED1, CD3G, POC1A, HSP90B1, SQLE, LY6E, MS4A1, BLOC1S2, RNF213, RPS20, CETN2, CYSTM1, TPR, EID1, MTMR14, UVRAG, ADA2, RAB30, ACYP2, AFF3, CLPP, SLC2A8, MAD1L1, DAPP1, ADORA2B, H2AJ, TTC14, AQP3, SYNGR1, SPPL2A, BTG1, PPIB, JCHAIN, FDPS, CXCR3, ERP29, UBE2S, ZNF706, NHP2, PLBD2, RHOH, SRM, PPP1R14A, SLC38A9, RNASEH2B, CBFA2T3, LMAN1, NSMAF, SH3BP5, CASP7, PRXL2A, CXCR4, LSS, RPL22, SMIM5, ZNF789, PTPN1, EEF1B2, SPINT2, ATG12, IRF2BP2, BET1, CBX5, TSPAN13, ARL1, ACTN4, HCST, SLC4A7, DMXL2, MAP4K1, WDFY4, CLEC12A, BCL11A, DPP9, ZFYVE16, DIPK2A, FAM177A1, AGPAT1, MRPL36, CSGALNACT2, ATP1B1, TTYH1, SLA2, SMARCAL1, ECHS1, EBAG9, FCMR, MRPL34, ARSB, MITD1, APOBEC3H, NIPA2, GAPT, SEC61A1, NPHP4, TPP1, TCHP, GTF3A, CTSB, CIRBP, HM13, CACYBP, NCSTN, SAP30BP, MANF, L3MBTL3, UGCG, SNRPB2, STT3A, TMEM248, SLC39A10, CXXC5, RASL11B, STMN1, TPST2, MCM7, TMED5, PLAAT3, AKR1B1, RAC2, VPS37B, TMED9, EDEM2, CMTM3, PEA15, CYFIP2, PROCR, FAIM, GRN, RPS27L, SOD1, IFNAR1, DNAJB9, GTF2F1, ATP13A2, AOAH, RAB24, ITM2C, GINM1, TMEM230, HIGD1A, IL7R, MCOLN2, SLC1A5, PDIA4, EIF4E1B, MICAL1, YIPF1, ERLEC1, TP53I13, BBX, ASB8, SMIM10L1, CDCA4, SSR1, SEC61B, HAGH, PARP1, ZDHHC24, SSR3, SPCS3, SLAMF7, GPLD1, IGSF8, PDCD4, UPF3B, ATP6V0A1, MGAT1, CD69, SRP14, PACSIN1, USO1, STX8, PAXX, NICOL1, PVRIG, MESD, IGFLR1, PRPSAP2, RFC1, ACP5, CD44, OSTC, MPEG1, PACC1, GPR183, HDAC2, IDI1, HMGB1, TFPT, MOCS2, RBM34, ADAM17, RRBP1, HEBP2, MCFD2, SPCS2, NUDCD2, DGKZ, ST6GALNAC4, CLK2, AKAP9, LAT, CCS, TM6SF1, TNFSF13, CYB5A, HDIP1, SNRPN, KAT14, GSTA4, ORMDL2, ABRAXAS1, AP3S1, FKBP2, TMEM41B, PEX16, CPVL, CCND1, PADI2, CCDC12, SPTBN1, BLNK, FCRLA, AMPD3, ARRDC5, SMIM26, COPB1, SNX30, BRK1, ALG5, POLB, ME3, YWHAQ, PPA2, PPP2R3C, FAM117A, RWDD4

Column: 12915_2020_947_MOESM3_ESM.xlsx-Monocyte_DC_Cluster_28-genes
Genes (282): TTC9C, APRT, P2RY14, EVL, TBC1D9, MRPS14, WARS1, YWHAH, SIVA1, ACP5, ACAA1, DHRS3, VAMP5, NDUFS5, DIPK2A, MEF2C, ATF3, UBC, PTPRC, KCNE3, UBE2E2, ST3GAL6, ABCG2, MAP3K8, FLNA, TBXAS1, MNDA, NDUFA12, UCP2, ITGAL, TUBA1A, SQSTM1, GIMAP6, KIAA0513, CX3CR1, NR4A1, CD48, TMEM14C, SRGN, INPP5F, FABP5, LMAN2, CD53, SEPTIN9, ST6GALNAC2, CYTH1, AIM2, FCER1G, CSK, UPF2, CELA1, CYBA, ARHGDIB, STARD7, MCUB, CD8A, PLEKHO1, PLEKHO2, SAMSN1, HES4, CORO1B, MIF4GD, SLC26A3, NET1, MYO1G, RARA, MYOF, HCLS1, IER5, SPI1, GNGT2, NDE1, SAT1, PYCARD, SLC7A7, S100A4, SLAMF7, PTP4A2, RALB, UBD, FAM89B, IFIT3, DNAJC8, ARRB2, PLVAP, PAQR4, OSTC, SNAP23, ITM2C, LMO2, COX17, FYN, DBNL, NEDD9, CCDC12, GIMAP7, MPHOSPH8, CD300H, PSMA6, TBC1D8, ZBTB7A, CYP4F22, TIFA, SH2D3C, TMC6, NMI, NAP1L1, TUBA4A, MIER1, BIN2, VAMP4, CYFIP1, CD37, MS4A7, NRN1, TRAF3IP3, DBI, CHMP4B, NAAA, GNA15, SNRPG, PDHB, VTA1, HMOX1, GUCY1B1, IL10RA, LRRFIP1, TLR7, JUP, PTGER4, GBP5, MYD88, MACF1, PHF20, UQCRC2, MAGOH, STK10, SFXN3, H2AZ1, SUN2, TPK1, SDC3, POMP, BIN1, RASGRP2, LST1, SERINC1, PRNP, UGCG, CSF1R, AKIRIN2, SSNA1, DUSP5, DNAJC2, CTNNAL1, CHD9, LRPAP1, ZNHIT1, MEF2A, CYTH4, P2RY2, ARHGEF1, PTPRCAP, LAMP1, CD79A, LGALS3BP, CYSTM1, ITGA4, CORO1A, CXCL16, ECHDC2, PDK1, FTL, PLAAT3, ARHGAP15, FUCA1, JUNB, REL, CHMP5, LAP3, ACSL5, HPRT1, XAF1, TNFSF10, MRPL35, ISG15, PTBP3, NR1H3, CEPT1, KIF22, ITGB1, UBE2N, PKIB, PFDN6, CYTIP, EMP3, MRPS6, CHCHD7, KLF2, ALDH2, SLC44A2, SH3KBP1, GBP6, OSBPL8, ASCL4, RPS6KA1, ARL6IP1, ICAM2, RNASE4, KLF4, ATP1B3, NTAN1, MSN, PIERCE1, PYCR1, NDUFS2, IFI27, TCF7L2, ETS2, GPR31, TIE1, RAP1B, PNKD, CD74, RNASE6, DOK2, SARNP, APP, ENSA, ABI3, EGLN3, RHOF, DCSTAMP, MRTFA, EIF4E1B, PEBP1, DUSP12, AK3, MPP1, RASA3, IFI30, POU2F2, SDHC, DUSP1, PNRC1, PRDX1, CEBPB, TIMP1, MAP3K1, GPIHBP1, FUT8, PAM, SNU13, CD68, FCGRT, ADGRE5, LYN, GNAQ, DNASE1L1, CMTM3, HYPK, RAP2B, SYNGR2, TSR2, WIPF1, BLVRA, SULT1C4, ZYX, TK2, C4BPA, DRAM2, IFIT2, SAMD9L, PSMB10, TXNIP, UMAD1, RGS10, MAP7D3, BSG, SLC3A2, ACSL4, PLD4

Column: 12915_2020_947_MOESM3_ESM.xlsx-Monocyte_DC_Cluster_29-genes
Genes (191): LTB, MAFG, ACTG1, ARG2, ARL6IP1, TAGAP, MAT2B, RTN3, LRCH4, AMDHD2, TNFAIP8, PPP1R12A, IFNGR2, ARHGAP30, RAB24, SELL, CORO1A, BSG, ANXA11, KCNJ15, GRB2, RGS2, FTL, FTH1, DBNL, NFKBIA, MXD1, IRF9, PGD, MOB3A, FCAR, EHD1, PADI4, IFIT2, ABTB1, BZW1, GPSM3, ICAM3, PFN1, NT5C3A, OAZ2, GLIPR2, PTPRC, ARRDC3, STK17B, ITGB2, THY1, SELPLG, TOMM6, CXCR4, MBOAT7, FGR, PNPLA2, CAP1, LSP1, G0S2, LAMTOR3, NPL, RHOB, GNG2, PPP1R18, GADD45A, OSTF1, CYSTM1, UBE2D2, AGPAT2, REEP5, ALOX5AP, ISG20, ARPC2, C5AR1, SOD2, MYL12A, SERPINB1, TSPO, PTPN6, RCSD1, RAC2, IRF2, SNX3, MMP8, PLEK, DDIT3, TREM1, ALPL, SRI, IFIT3, ZFP36, CDA, IER3, HMGB2, JPT1, S100A8, LYZ, VAPA, LTB4R, DGAT1, TKT, FOS, ATG3, PGK1, H1-2, GSN, NFE2, GNB2, LY96, RIN3, FAM107B, CAPZA1, ALOX5, ACTB, NADK, JUNB, SAMD9, HCST, LCP1, UPP1, S100A12, VNN2, WDR1, SUSD3, GLIPR1, CASP3, SAMD9L, MICU2, LBR, GRINA, YPEL5, CD82, EZR, COTL1, CEBPB, CCRL2, ARPC5, VASP, IGSF6, NUDT4, JAML, TNFRSF1A, TMEM154, ARHGDIB, RAB1A, LST1, NCF1, NAAA, TUBA4A, IDO1, SERPINB10, SRGN, DUSP1, LASP1, CSF3R, DGAT2, SAT1, SNX10, FBXL5, CD300LB, EVI2B, ALDOA, CDC42SE1, KIAA0513, TMEM229B, LITAF, CREG1, RGS19, S100P, XG, NFAM1, ACTR3, VSIR, TSC22D3, EMB, SLC40A1, YPEL3, SLC16A3, RGS18, KLF6, LGALS3, PAIP2, SPI1, UBE2B, STK17A, HCAR1, HCK, SLA, LIMD2, ID2, NCF2, IQGAP1, TALDO1, NKIRAS2

Column: 12915_2020_947_MOESM2_ESM.xlsx-B-genes
Caption: lymphocytes, B cells, monocytes/dendritic cells (DCs), and basophils (marker gene lists in Additional file **2**)  Additional file 2. Differentially expressed genes for major cell groups
Genes (62): STX11, RPA3, LAT2, UBE2E3, SLC26A3, RALGPS2, CNPY3, SNRNP200, SNU13, HLA-DOA, CYBB, TFEB, ALDH2, SWAP70, CD74, TCF4, TNFRSF13C, DNASE2, PPP3CA, NAPSA, POU2AF1, BANK1, PYCARD, UMAD1, HLA-DMA, PTPRCAP, FCRLA, CYSTM1, CD19, HVCN1, MS4A1, AIM2, STAP1, CD82, HSF2BP, BAG2, PYGM, MEF2C, POLD1, FABP3, ITM2C, POU2F2, CYB561A3, HHEX, CD79A, SH3BP5, FCMR, BHLHE41, APEX1, BIN1, EMB, BLOC1S2, FCRL1, SPI1, ANKRD2, MRPS6, PTPN6, IFI30, CYBA, TEX30, SYNGR2, RTN4

Column: 12915_2020_947_MOESM2_ESM.xlsx-CD3PRF1--genes
Caption: lymphocytes, B cells, monocytes/dendritic cells (DCs), and basophils (marker gene lists in Additional file **2**)  Additional file 2. Differentially expressed genes for major cell groups
Genes (39): RCAN3, RRP1B, CD5, LTB, FYB1, ZAP70, TRAF3IP3, STMN1, PSIP1, LCK, PVRIG, TRAT1, NCR3, ICAM2, IDO1, GBP5, EVL, SERPINB6, ID3, CD3E, BCL11B, INPP4B, TMEM204, CD3G, RPSA, GPR183, LY6E, GIMAP7, SKAP1, LEF1, CD3D, IL7R, CCR7, CD27, GPX4, CD69, WARS1, LAT, CD2

Column: 12915_2020_947_MOESM2_ESM.xlsx-CD3PRF1-genes
Caption: lymphocytes, B cells, monocytes/dendritic cells (DCs), and basophils (marker gene lists in Additional file **2**)  Additional file 2. Differentially expressed genes for major cell groups
Genes (66): FYN, CD5, NMNAT3, PTPRCAP, PTPRC, KLRK1, S100A4, TIFA, ICAM2, ANXA2, SERPINB6, CD2, CD3G, GIMAP7, CD3E, LGALS3, SH2D1A, ITGB1, SMCO4, SCML4, GZMM, CCL5, CD8A, ZAP70, YWHAQ, CD7, ID2, IDO1, CD3D, NKG7, CTSW, PVRIG, GZMK, SKAP1, ADGRE5, BCL11B, ITGAL, NPDC1, UBD, MPC2, CD53, RBL2, LTB, EMP3, GBP6, INPP4B, NPY, LAT, S100A11, FABP5, PRF1, CTSC, LGALS1, NHERF1, RAC2, EVL, LCK, GBP5, ZNF683, RRP1B, MARCKSL1, GZMA, NCR3, TRAT1, GIMAP6, HCST

Column: 12915_2020_947_MOESM2_ESM.xlsx-Monocyte_DC-genes
Caption: lymphocytes, B cells, monocytes/dendritic cells (DCs), and basophils (marker gene lists in Additional file **2**)  Additional file 2. Differentially expressed genes for major cell groups
Genes (182): CYBB, GLIPR2, TFEB, ALDH1L1, HK3, NUDT4, IFI30, ATP6V1G1, RAB24, AMDHD2, NADK, STK10, SRGN, CLEC12A, PICALM, CTSS, H2AJ, YPEL5, DHRS3, RARA, GNG10, UCP2, ATG16L2, GRINA, PGLS, SNX3, AGPAT2, ECHDC2, IRF2BP2, DRAXIN, B4GALT1, TSPO, LAMTOR3, ANXA5, IL18, LAMP1, IVNS1ABP, RGS18, SERPINB1, MBOAT7, NAGK, FGR, CHPT1, REEP3, ATP6V0B, LST1, NAPSA, PGD, SELL, ITGAX, EIF4E1B, IGSF6, ARPC1B, ATG3, TMEM59, C4BPA, MSRA, TMEM50B, ANXA7, LAMTOR1, JUNB, TNFRSF1A, CERT1, STX7, NFAM1, PLD4, ARPC3, DUSP1, S100A12, QPCT, CYBA, LAPTM4A, TGFB1, TALDO1, GRN, CFP, CSRP1, MXD1, IRAG2, IFNGR1, GABARAP, FCER1G, HEXB, ANXA2, PLEK, PNPLA2, RNF130, NPC2, FTL, AIF1, GNAI2, GAPDH, ITM2B, ALDOA, TNFRSF1B, TSTD3P, PRNP, CEBPB, ID2, PCMT1, COTL1, NFKBIA, SELENOS, ATP5F1D, PLBD1, CPNE3, REXO2, C5AR1, TAX1BP3, TREM1, IRF5, LYZ, FGL2, PRDX5, TIMP2, HSBP1, LYN, CD63, PAK1, RHOB, ALDH2, NCF1, NFE2L2, RNF166, CREG1, ZFP36, RP2, BAZ1A, TMEM70, CST3, FCGRT, TKT, GSN, CYSTM1, FTH1, ANXA1, SLC7A7, HK1, BLVRB, RNASE4, VIM, RGS19, ATP1B3, GM2A, FGGY, RHBDD2, CTSZ, S100P, EVI2B, RNF149, ZYX, VSIR, RNASE6, SAT1, HSPB1, LAT2, PPT1, CAMKK2, KIAA0513, IFNGR2, FES, RAB8B, CD14, LY96, TCIRG1, PYGL, SPI1, CYRIA, TRABD, ATP6AP1, MYD88, MMP9, DPYD, PGK1, ATP6V1B2, ETHE1, PSAP, IFIT2, SYNE4, LDHA, EFHD2, LGALS3

Column: 12915_2020_947_MOESM2_ESM.xlsx-Basophil-genes
Caption: lymphocytes, B cells, monocytes/dendritic cells (DCs), and basophils (marker gene lists in Additional file **2**)  Additional file 2. Differentially expressed genes for major cell groups
Genes (230): CD82, YPEL5, PPT1, NAGK, NDUFA1, CACYBP, ADGRE5, CSRP1, JPT1, NAA38, MXD1, CLIC1, DRAXIN, ITM2B, TNFSF14, IGFLR1, REXO2, OS9, PTPN6, VIM, GATA2, RAB24, CFL1, RNF11, PLP2, CHMP2A, TMEM50A, RABAC1, PGAM1, BSG, TBC1D10C, LASP1, CYB5R4, TMEM71, LEPROTL1, LAPTM4A, FTH1, SEPTIN7, TMEM60, ERLEC1, MYL12A, RAB1A, LY96, HDAC1, UBE2N, LAP3, MS4A2, SF3B6, TP53I11, ACAP1, LSP1, LAT, EHD1, NFAM1, TGM3, FCER1A, SH3BGRL3, TMEM14C, PRSS57, UCP2, GPR183, GAPDH, P4HB, TALDO1, SSR3, ITPRID2, ARRB2, GALM, SAT1, SELL, METTL9, MKNK1, PRDX5, ARRDC1, PTP4A2, CD63, RASSF3, CAPG, SPI1, GRB2, GM2A, PRKAR1A, HCST, RAP1B, BTK, TMEM179B, IDO1, S100A11, TSPO, CARHSP1, ATP2A3, TMCO1, TLN1, HK1, HRH4, MYH9, CDK2AP2, YIF1B, MED28, SH3KBP1, NT5C, RTN3, NFKBIA, SRGN, XBP1, PTPRCAP, SERPINB6, RUNX1, HMGB2, SUB1, TPI1, POC1A, LPCAT2, PCBP1, CERS2, MS4A7, EID1, AP3S1, STK10, ORAI3, RHEX, CYTIP, ZFAND5, OSTF1, GABARAPL2, PDLIM2, ACTR2, RGS19, ARPC5, GCNT2, ALDOA, ANXA6, CREM, ALPL, TSTD3P, LDHA, RNF130, TFEB, SARAF, MMP9, CSK, SDHA, SYNE4, MISP3, DBI, PGK1, UBE2E3, TSC22D4, ALOX5AP, PPP1R12A, GABARAP, LIMD2, WDR1, GCSAML, KRCC1, CMA1, IRF2BP2, ARL6IP1, WARS1, GNPTAB, EVI2B, HSBP1, SERPINB10, MICU2, SRSF5, TOP1, ARHGAP15, VASP, LCP1, AIP, ARHGDIB, RALGAPA2, NICOL1, COTL1, JAK2, SAMSN1, ARL6IP6, PFN1, SPCS3, VAT1, ARPC2, LTC4S, GATA1, GSTO1, RAB37, CISD2, PIM1, GUCD1, RTF2, CDC42SE1, P2RY10, SPINT2, HERPUD2, HS3ST1, SURF4, C5AR1, TGFB1, COA8, TMBIM6, GUK1, CYSLTR1, SFT2D1, PRDX1, ICAM3, PRELID1, ATP6V1G1, FCER1G, RGS18, HHEX, STAP1, NDUFS2, CHCHD7, MYL6, TMED2, MIF, ALOX5, NPC2, AGPAT2, FAM107B, PAFAH1B3, HCLS1, HACD4, SYNE1, NPDC1, NFE2, NDUFB7, CYBA, P2RY14, ARPC3, TMEM59

Column: 12915_2020_947_MOESM6_ESM.xlsx-B_cell_cluster_0-genes
Caption: cells (numerous G2/M associated genes including PCNA, TOP2A, and UBE2C) (Fig. 3c–e, Additional file **6**)  Additional file 6. Differentially expressed genes for B cell clusters (excluded cluster 25)
Genes (30): ANKRD2, HSF2BP, AHNAK, SERPINB9, TBX21, CD37, SERPINB1, POU2F2, ATP6V1F, SH3BP5, FGD2, BANK1, FGR, SYVN1, BIN1, CMTM3, ABI3, ARSI, PTPRCAP, FYTTD1, NAPSA, FOXP1, CORO1B, TFEB, MS4A1, TBXA2R, ITM2C, RAC1, ITGAM, RALGPS2
